Paper: PMC5217924
Source: Rummagene, which extracts columns of genes from supplementary tables. Genes are given as human symbols even where the study used another organism, and not in the table's order.

Column: FSN3-5-148-s001.docx-0-Supplemental_Table_1_Genes_significantly_regulated_by_CE_p_0_05_2-fold_1
Caption: Table S1. Genes significantly regulated by CE (P < 0.05, twofold). Table S2. PANTHER over‐representation test. Figure S1. Cell proliferation network affected by CE. Genes significantly affected by CE were examined by Ingenuity Pathway Analysis (Qiagen). Red filled symbols denotes increased, while green filled symbols denote decreased, expression relative to control (DMSO‐treated cells). Figure S2. Inflammation network affected by CE. See legend to Figure S1  Click here for additional data file
Genes (209): ABCG2, ACKR3, ACP3, ADAMTS1, ADGRE2, ADGRG1, AIF1, AIM2, ANPEP, APOBEC3B, AREG, ARGLU1, ARHGAP25, ASAH1, ASPM, ATAD2, ATR, AURKA, BNIP3, BUB1, BUB1B, CAP2, CAV1, CCN1, CCNA2, CCNB1, CCNL2, CD163, CDC20, CDC25A, CDC6, CDK1, CENPU, CHAC1, CPD, CSF2, CXCL5, CXCL6, CYP26B1, CYP27B1, CYP7B1, DDX60, DKK2, DMXL2, DTL, DUSP2, EIF2AK2, EIF5B, ELK3, EMSY, ENC1, ENO2, FAM216A, FANCI, FCGR2B, FERMT1, FGF13, FN1, FOS, FUBP1, GADD45A, GBP2, GDF15, GINS1, GM2A, GMNN, GPR65, HERC5, HERC6, HMMR, HNRNPA1, HOPX, HRH1, IFI16, IFI44, IFIH1, IFIT1, IFIT3, IFIT5, IGFBP3, IL10, IL15, IL15RA, IL1A, IL33, IL36G, IL6, ISG15, ISG20, ITGA1, LAMP3, LRIG1, LST1, LUC7L3, MAD2L1, MARCKSL1, MCM10, MCM4, MED13L, MEF2C, MELK, MET, MMP19, MT1E, MT1F, MT1G, MT1H, MT1M, MT1X, MX1, MX2, N4BP2L2, NASP, NAV3, NBN, NCAPG, NEMP1, NLGN4Y, NR4A3, NUSAP1, OAS1, OAS2, OPTN, OXTR, PARP12, PBK, PCLAF, PCNA, PDE4B, PDGFRL, PECAM1, PGM1, PLAT, PLAU, PLD1, PLOD2, PLSCR1, PMAIP1, PNISR, PNN, PPBP, PPIG, PPP4R4, PRC1, PRKCB, PRP4K, PSMB9, PTGES, PVR, RAD54B, RBM25, RCAN2, RFC3, RFC4, RIGI, RIMS3, RIN2, RRAD, RRAGC, RRAGD, RRM2, RSAD2, RTN1, RTP4, RUBCNL, SAMD9, SERPINA1, SERPINB4, SERPINE1, SFPQ, SKP2, SLA, SLC16A10, SLC16A2, SLC1A2, SLC30A1, SLC38A1, SLC4A7, SLC7A11, SMC4, SNAP25, SNX10, SP110, SPINK1, SPOCK1, STAT1, STAT4, STEAP1, STK39, SYT11, TGFBI, THEMIS2, TMEM45A, TOP2A, TPX2, TRIB3, TRIM22, TRIM5, TTK, TXNIP, TYMS, U2SURP, UNG, UPF3B, USP18, XAF1, ZC3HAV1, ZNF395, ZWINT

Column: FSN3-5-148.nxml--Gene
Caption: the RNA was used to examine gene expression by high‐density microarray. A total of 2**3**  Genes significantly regulated by cranberry extracts (threefold, P < 0.05)MT1FSERPINB4MT1EIL36GCDK1CYR61GADD45ACYP7B1PLAUNCAPGIFI44IFIT3MAD2L1IFIH1PRPF4BTOP2ACENPUCCNA2SNAP25STAT1HOPXFN1AIM2CDC6RFC3MX2PDE4BSERPINA1TGFBINAV3ZC3HAV1TRIM22ADAMTS1ENC1SERPINE1PBKMX1NUSAP1RRM2TYMSSAMD9OAS1PPBPRTP4DKK2DTLIFIT5EIF2AK2AREGACKR3IFIT1DDX58
Genes (15): ABCG2, CAT, CCNL2, CSF2, HERC5, IFIT1, IFIT3, IL6, MSR1, MT-CO2, MT1F, OAS1, SLC7A11, SOD1, TNF

Column: FSN3-5-148.nxml--Gene_symbol
Genes (52): ACKR3, ADAMTS1, AIM2, AREG, CCN1, CCNA2, CDC6, CDK1, CENPU, CYP7B1, DKK2, DTL, EIF2AK2, ENC1, FN1, GADD45A, HOPX, IFI44, IFIH1, IFIT1, IFIT3, IFIT5, IL36G, MAD2L1, MT1E, MT1F, MX1, MX2, NAV3, NCAPG, NUSAP1, OAS1, PBK, PDE4B, PLAU, PPBP, PRP4K, RFC3, RIGI, RRM2, RTP4, SAMD9, SERPINA1, SERPINB4, SERPINE1, SNAP25, STAT1, TGFBI, TOP2A, TRIM22, TYMS, ZC3HAV1
